Paper: PMC7071433
Source: Rummagene, which extracts columns of genes from supplementary tables. Genes are given as human symbols even where the study used another organism, and not in the table's order.

Column: nutrients-12-00511.nxml--Unnamed_0
Caption: 4, FDR 0.01, and lipoprotein metabolism (n = 23; FDR 0.02) (Figure 2C and **Table 2**)  Top metabolic genes differentially regulated by western-style diet (WSD) and caloric restriction (CR)Ensembl_IDELOVL6FASNACLYACACAADCY10GPR39RUNX2PLIN2LDLR
Genes (9): ACACA, ACLY, ADCY10, ELOVL6, FASN, GPR39, LDLR, PLIN2, RUNX2
